Gene lists read by software from the paper's tables and supplementary files (Rummagene). Names were converted to human gene symbols, whatever the organism studied; row order is not kept.

Genes (1609): ADNP, ADNP2, AEBP1, AEBP2, AHCTF1, AHDC1, AHR, AHRR, AIRE, AKAP8, AKAP8L, AKNA, ALX1, ALX3, ALX4, ANHX, ANKZF1, AR, ARGFX, ARHGAP35, ARID2, ARID3A, ARID3B, ARID3C, ARID5A, ARID5B, ARNT, ARNT2, ARX, ASCL1, ASCL2, ASCL3, ASCL4, ASCL5, ASH1L, ATF1, ATF2, ATF3, ATF4, ATF5, ATF6, ATF6B, ATF7, ATMIN, ATOH1, ATOH7, ATOH8, BACH1, BACH2, BARHL1, BARHL2, BARX1, BARX2, BATF, BATF2, BATF3, BAZ2A, BAZ2B, BBX, BCL11A, BCL11B, BCL6, BCL6B, BHLHA15, BHLHA9, BHLHE22, BHLHE23, BHLHE40, BHLHE41, BMAL1, BMAL2, BNC1, BNC2, BPTF, BRF2, BSX, CAMTA1, CAMTA2, CARF, CASZ1, CBLL2, CBX2, CC2D1A, CCDC17, CDC5L, CDX1, CDX2, CDX4, CEBPA, CEBPB, CEBPD, CEBPE, CEBPG, CEBPZ, CENPA, CENPB, CENPS, CENPT, CENPX, CGGBP1, CHAMP1, CHCHD3, CIC, CLOCK, CPEB1, CPXCR1, CREB1, CREB3, CREB3L1, CREB3L2, CREB3L3, CREB3L4, CREB5, CREBL2, CREBZF, CREM, CRX, CSRNP1, CSRNP2, CSRNP3, CTCF, CTCFL, CUX1, CUX2, CXXC1, CXXC4, CXXC5, DACH1, DACH2, DBP, DBX1, DBX2, DDIT3, DEAF1, DLX1, DLX2, DLX3, DLX4, DLX5, DLX6, DMBX1, DMRT1, DMRT2, DMRT3, DMRTA1, DMRTA2, DMRTB1, DMRTC2, DMTF1, DNMT1, DNTTIP1, DOT1L, DPF1, DPF3, DPRX, DR1, DRAP1, DRGX, DUX4, DUXA, DZIP1, E2F1, E2F2, E2F3, E2F4, E2F5, E2F6, E2F7, E2F8, E4F1, EBF1, EBF2, EBF3, EBF4, EEA1, EGR1, EGR2, EGR3, EGR4, EHF, ELF1, ELF2, ELF3, ELF4, ELF5, ELK1, ELK3, ELK4, EMX1, EMX2, EN1, EN2, EOMES, EPAS1, ERF, ERG, ESR1, ESR2, ESRRA, ESRRB, ESRRG, ESX1, ETS1, ETS2, ETV1, ETV2, ETV3, ETV3L, ETV4, ETV5, ETV6, ETV7, EVX1, EVX2, FAM170A, FBXL19, FERD3L, FEV, FEZF1, FEZF2, FIGLA, FIZ1, FLI1, FLYWCH1, FOS, FOSB, FOSL1, FOSL2, FOXA1, FOXA2, FOXA3, FOXB1, FOXB2, FOXC1, FOXC2, FOXD1, FOXD2, FOXD3, FOXD4, FOXD4L1, FOXD4L3, FOXD4L4, FOXD4L5, FOXD4L6, FOXE1, FOXE3, FOXF1, FOXF2, FOXG1, FOXH1, FOXI1, FOXI2, FOXI3, FOXJ1, FOXJ2, FOXJ3, FOXK1, FOXK2, FOXL1, FOXL2, FOXM1, FOXN1, FOXN2, FOXN3, FOXN4, FOXO1, FOXO3, FOXO4, FOXO6, FOXP1, FOXP2, FOXP3, FOXP4, FOXQ1, FOXR1, FOXR2, FOXS1, GABPA, GATA1, GATA2, GATA3, GATA4, GATA5, GATA6, GATAD2A, GATAD2B, GBX1, GBX2, GCM1, GCM2, GFI1, GFI1B, GLI1, GLI2, GLI3, GLI4, GLIS1, GLIS2, GLIS3, GLMP, GLYR1, GMEB1, GMEB2, GPBP1, GPBP1L1, GRHL1, GRHL2, GRHL3, GSC, GSC2, GSX1, GSX2, GTF2B, GTF2I, GTF2IRD1, GTF2IRD2, GTF2IRD2B, GTF3A, GZF1, HAND1, HAND2, HBP1, HDX, HELT, HES1, HES2, HES3, HES4, HES5, HES6, HES7, HESX1, HEY1, HEY2, HEYL, HHEX, HIC1, HIC2, HIF1A, HIF3A, HINFP, HIVEP1, HIVEP2, HIVEP3, HLF, HLX, HMBOX1, HMG20A, HMG20B, HMGA1, HMGA2, HMGN3, HMX1, HMX2, HMX3, HNF1A, HNF1B, HNF4A, HNF4G, HOMEZ, HOXA1, HOXA10, HOXA11, HOXA13, HOXA2, HOXA3, HOXA4, HOXA5, HOXA6, HOXA7, HOXA9, HOXB1, HOXB13, HOXB2, HOXB3, HOXB4, HOXB5, HOXB6, HOXB7, HOXB8, HOXB9, HOXC10, HOXC11, HOXC12, HOXC13, HOXC4, HOXC5, HOXC6, HOXC8, HOXC9, HOXD1, HOXD10, HOXD11, HOXD12, HOXD13, HOXD3, HOXD4, HOXD8, HOXD9, HSF1, HSF2, HSF4, HSF5, HSFX1, HSFX2, HSFY1, HSFY2, IKZF1, IKZF2, IKZF3, IKZF4, IKZF5, INSM1, INSM2, IRF1, IRF2, IRF3, IRF4, IRF5, IRF6, IRF7, IRF8, IRF9, IRX1, IRX2, IRX3, IRX4, IRX5, IRX6, ISL1, ISL2, ISX, JAZF1, JDP2, JRK, JRKL, JUN, JUNB, JUND, KAT7, KCMF1, KCNIP3, KDM2A, KDM2B, KDM5B, KIN, KLF1, KLF10, KLF11, KLF12, KLF13, KLF14, KLF15, KLF16, KLF17, KLF2, KLF3, KLF4, KLF5, KLF6, KLF7, KLF8, KLF9, KMT2A, KMT2B, L3MBTL1, L3MBTL3, L3MBTL4, LBX1, LBX2, LCOR, LCORL, LEF1, LEUTX, LHX1, LHX2, LHX3, LHX4, LHX5, LHX6, LHX8, LHX9, LIN28A, LIN28B, LIN54, LMX1A, LMX1B, LTF, LYL1, MAF, MAFA, MAFB, MAFF, MAFG, MAFK, MAX, MAZ, MBD1, MBD2, MBD3, MBD4, MBD6, MBNL2, MECOM, MECP2, MEF2A, MEF2B, MEF2C, MEF2D, MEIS1, MEIS2, MEIS3, MEOX1, MEOX2, MESP1, MESP2, MGA, MITF, MIXL1, MKX, MLX, MLXIP, MLXIPL, MNT, MNX1, MSANTD1, MSANTD3, MSANTD4, MSC, MSGN1, MSX1, MSX2, MTERF1, MTERF2, MTERF3, MTERF4, MTF1, MTF2, MXD1, MXD3, MXD4, MXI1, MYB, MYBL1, MYBL2, MYC, MYCL, MYCN, MYF5, MYF6, MYNN, MYOD1, MYOG, MYPOP, MYRF, MYRFL, MYSM1, MYT1, MYT1L, MZF1, NACC2, NAIF1, NANOG, NANOGNB, NANOGP8, NCOA1, NCOA2, NCOA3, NEUROD1, NEUROD2, NEUROD4, NEUROD6, NEUROG1, NEUROG2, NEUROG3, NFAT5, NFATC1, NFATC2, NFATC3, NFATC4, NFE2, NFE2L1, NFE2L2, NFE2L3, NFIA, NFIB, NFIC, NFIL3, NFIX, NFKB1, NFKB2, NFX1, NFXL1, NFYA, NFYB, NFYC, NHLH1, NHLH2, NKRF, NME2, NOBOX, NOTO, NPAS1, NPAS2, NPAS3, NPAS4, NR0B1, NR1D1, NR1D2, NR1H2, NR1H3, NR1H4, NR1I2, NR1I3, NR2C1, NR2C2, NR2E1, NR2E3, NR2F1, NR2F2, NR2F6, NR3C1, NR3C2, NR4A1, NR4A2, NR4A3, NR5A1, NR5A2, NR6A1, NRF1, NRL, OLIG1, OLIG2, OLIG3, ONECUT1, ONECUT2, ONECUT3, OSR1, OSR2, OTP, OTX1, OTX2, OVOL1, OVOL2, OVOL3, PA2G4, PATZ1, PAX1, PAX2, PAX3, PAX4, PAX5, PAX6, PAX7, PAX8, PAX9, PBX1, PBX2, PBX3, PBX4, PCGF2, PCGF6, PDX1, PEG3, PGR, PHF1, PHF20, PHF21A, PHOX2A, PHOX2B, PIN1, PITX1, PITX2, PITX3, PKNOX1, PKNOX2, PLAG1, PLAGL1, PLAGL2, PLSCR1, POGK, POU1F1, POU2AF1, POU2F1, POU2F2, POU2F3, POU3F1, POU3F2, POU3F3, POU3F4, POU4F1, POU4F2, POU4F3, POU5F1, POU5F1B, POU5F2, POU6F1, POU6F2, PPARA, PPARD, PPARG, PRDM1, PRDM10, PRDM12, PRDM13, PRDM14, PRDM15, PRDM16, PRDM2, PRDM4, PRDM5, PRDM6, PRDM8, PRDM9, PREB, PRMT3, PROP1, PROX1, PROX2, PRR12, PRRX1, PRRX2, PTF1A, PURA, PURB, PURG, RAG1, RARA, RARB, RARG, RAX, RAX2, RBAK, RBCK1, RBPJ, RBPJL, RBSN, REL, RELA, RELB, REPIN1, REST, REXO4, RFX1, RFX2, RFX3, RFX4, RFX5, RFX6, RFX7, RFX8, RHOXF1, RHOXF2, RHOXF2B, RLF, RORA, RORB, RORC, RREB1, RUNX1, RUNX2, RUNX3, RXRA, RXRB, RXRG, SAFB, SAFB2, SALL1, SALL2, SALL3, SALL4, SATB1, SATB2, SCAND3, SCMH1, SCML4, SCRT1, SCRT2, SCX, SEBOX, SETBP1, SETDB1, SETDB2, SGSM2, SHOX, SHOX2, SIM1, SIM2, SIX1, SIX2, SIX3, SIX4, SIX5, SIX6, SKI, SKIL, SKOR1, SKOR2, SLC2A4RG, SMAD1, SMAD3, SMAD4, SMAD5, SMAD9, SMYD3, SNAI1, SNAI2, SNAI3, SNAPC2, SNAPC4, SNAPC5, SOHLH1, SOHLH2, SON, SOX1, SOX10, SOX11, SOX12, SOX13, SOX14, SOX15, SOX17, SOX18, SOX2, SOX21, SOX3, SOX30, SOX4, SOX5, SOX6, SOX7, SOX8, SOX9, SP1, SP100, SP110, SP140, SP140L, SP2, SP3, SP4, SP5, SP6, SP7, SP8, SP9, SPDEF, SPEN, SPI1, SPIB, SPIC, SPZ1, SRCAP, SREBF1, SREBF2, SRF, SRY, ST18, STAT1, STAT2, STAT3, STAT4, STAT5A, STAT5B, STAT6, TAL1, TAL2, TBP, TBPL1, TBPL2, TBR1, TBX1, TBX10, TBX15, TBX18, TBX19, TBX2, TBX20, TBX21, TBX22, TBX3, TBX4, TBX5, TBX6, TBXT, TCF12, TCF15, TCF20, TCF21, TCF23, TCF24, TCF3, TCF4, TCF7, TCF7L1, TCF7L2, TCFL5, TEAD1, TEAD2, TEAD3, TEAD4, TEF, TERB1, TERF1, TERF2, TET1, TET2, TET3, TFAP2A, TFAP2B, TFAP2C, TFAP2D, TFAP2E, TFAP4, TFCP2, TFCP2L1, TFDP1, TFDP2, TFDP3, TFE3, TFEB, TFEC, TGIF1, TGIF2, TGIF2LX, TGIF2LY, THAP1, THAP10, THAP11, THAP12, THAP2, THAP3, THAP4, THAP5, THAP6, THAP7, THAP8, THAP9, THRA, THRB, THYN1, TIGD1, TIGD2, TIGD3, TIGD4, TIGD5, TIGD6, TIGD7, TLX1, TLX2, TLX3, TMF1, TOPORS, TP53, TP63, TP73, TPRX1, TRAFD1, TRERF1, TRPS1, TSC22D1, TSHZ1, TSHZ2, TSHZ3, TTF1, TWIST1, TWIST2, UBP1, UNCX, USF1, USF2, USF3, VAX1, VAX2, VDR, VENTX, VEZF1, VSX1, VSX2, WIZ, WT1, XBP1, XPA, YBX1, YBX2, YBX3, YY1, YY2, ZBED1, ZBED11, ZBED2, ZBED3, ZBED4, ZBED5, ZBED6, ZBTB1, ZBTB10, ZBTB11, ZBTB12, ZBTB14, ZBTB16, ZBTB17, ZBTB18, ZBTB2, ZBTB20, ZBTB21, ZBTB22, ZBTB24, ZBTB25, ZBTB26, ZBTB3, ZBTB32, ZBTB33, ZBTB34, ZBTB35, ZBTB37, ZBTB38, ZBTB39, ZBTB4, ZBTB40, ZBTB41, ZBTB42, ZBTB43, ZBTB44, ZBTB45, ZBTB46, ZBTB47, ZBTB48, ZBTB49, ZBTB5, ZBTB6, ZBTB7A, ZBTB7B, ZBTB7C, ZBTB8A, ZBTB8B, ZBTB9, ZC3H8, ZEB1, ZEB2, ZFAT, ZFHX2, ZFHX3, ZFHX4, ZFP1, ZFP14, ZFP2, ZFP28, ZFP3, ZFP30, ZFP37, ZFP41, ZFP42, ZFP57, ZFP62, ZFP64, ZFP69, ZFP69B, ZFP82, ZFP90, ZFP91, ZFP92, ZFPM1, ZFPM2, ZFX, ZFY, ZGLP1, ZGPAT, ZHX1, ZHX2, ZHX3, ZIC1, ZIC2, ZIC3, ZIC4, ZIC5, ZIK1, ZIM2, ZIM3, ZKSCAN1, ZKSCAN2, ZKSCAN3, ZKSCAN4, ZKSCAN5, ZKSCAN7, ZKSCAN8, ZMAT1, ZMAT4, ZNF10, ZNF100, ZNF101, ZNF107, ZNF112, ZNF114, ZNF117, ZNF12, ZNF121, ZNF124, ZNF132, ZNF133, ZNF134, ZNF135, ZNF136, ZNF138, ZNF14, ZNF140, ZNF141, ZNF142, ZNF143, ZNF146, ZNF148, ZNF154, ZNF155, ZNF157, ZNF16, ZNF160, ZNF165, ZNF169, ZNF17, ZNF174, ZNF175, ZNF177, ZNF18, ZNF180, ZNF181, ZNF182, ZNF184, ZNF189, ZNF19, ZNF195, ZNF197, ZNF2, ZNF20, ZNF200, ZNF202, ZNF205, ZNF207, ZNF208, ZNF211, ZNF212, ZNF213, ZNF214, ZNF215, ZNF217, ZNF219, ZNF22, ZNF221, ZNF222, ZNF223, ZNF224, ZNF225, ZNF226, ZNF227, ZNF229, ZNF23, ZNF230, ZNF232, ZNF233, ZNF234, ZNF235, ZNF236, ZNF239, ZNF24, ZNF248, ZNF25, ZNF250, ZNF251, ZNF253, ZNF254, ZNF256, ZNF257, ZNF26, ZNF260, ZNF263, ZNF264, ZNF266, ZNF267, ZNF268, ZNF273, ZNF274, ZNF275, ZNF276, ZNF277, ZNF28, ZNF280A, ZNF280B, ZNF280C, ZNF280D, ZNF281, ZNF282, ZNF283, ZNF284, ZNF285, ZNF286A, ZNF287, ZNF292, ZNF296, ZNF3, ZNF30, ZNF300, ZNF302, ZNF304, ZNF311, ZNF316, ZNF317, ZNF318, ZNF319, ZNF32, ZNF320, ZNF322, ZNF324, ZNF324B, ZNF326, ZNF329, ZNF331, ZNF333, ZNF334, ZNF335, ZNF337, ZNF33A, ZNF33B, ZNF34, ZNF341, ZNF343, ZNF345, ZNF346, ZNF347, ZNF35, ZNF350, ZNF354A, ZNF354B, ZNF354C, ZNF358, ZNF362, ZNF365, ZNF366, ZNF367, ZNF37A, ZNF382, ZNF383, ZNF384, ZNF385A, ZNF385B, ZNF385C, ZNF385D, ZNF391, ZNF394, ZNF395, ZNF396, ZNF397, ZNF398, ZNF404, ZNF407, ZNF408, ZNF41, ZNF410, ZNF414, ZNF415, ZNF416, ZNF417, ZNF418, ZNF419, ZNF420, ZNF423, ZNF425, ZNF426, ZNF428, ZNF429, ZNF43, ZNF430, ZNF431, ZNF432, ZNF433, ZNF436, ZNF438, ZNF439, ZNF44, ZNF440, ZNF441, ZNF442, ZNF443, ZNF444, ZNF445, ZNF446, ZNF449, ZNF45, ZNF451, ZNF454, ZNF460, ZNF461, ZNF462, ZNF467, ZNF468, ZNF469, ZNF470, ZNF471, ZNF473, ZNF474, ZNF479, ZNF48, ZNF480, ZNF483, ZNF484, ZNF485, ZNF486, ZNF487, ZNF488, ZNF490, ZNF491, ZNF492, ZNF493, ZNF496, ZNF497, ZNF500, ZNF501, ZNF502, ZNF503, ZNF506, ZNF507, ZNF510, ZNF511, ZNF512, ZNF512B, ZNF513, ZNF514, ZNF516, ZNF517, ZNF518A, ZNF518B, ZNF519, ZNF521, ZNF524, ZNF525, ZNF526, ZNF527, ZNF528, ZNF529, ZNF530, ZNF532, ZNF534, ZNF536, ZNF540, ZNF541, ZNF543, ZNF544, ZNF546, ZNF547, ZNF548, ZNF549, ZNF550, ZNF551, ZNF552, ZNF554, ZNF555, ZNF556, ZNF557, ZNF558, ZNF559, ZNF560, ZNF561, ZNF562, ZNF563, ZNF564, ZNF565, ZNF566, ZNF567, ZNF568, ZNF569, ZNF57, ZNF570, ZNF571, ZNF572, ZNF573, ZNF574, ZNF575, ZNF576, ZNF577, ZNF578, ZNF579, ZNF580, ZNF581, ZNF582, ZNF583, ZNF584, ZNF585A, ZNF585B, ZNF586, ZNF587, ZNF587B, ZNF589, ZNF592, ZNF594, ZNF595, ZNF596, ZNF597, ZNF598, ZNF599, ZNF600, ZNF605, ZNF606, ZNF607, ZNF608, ZNF609, ZNF610, ZNF611, ZNF613, ZNF614, ZNF615, ZNF616, ZNF618, ZNF619, ZNF620, ZNF621, ZNF623, ZNF624, ZNF625, ZNF626, ZNF627, ZNF628, ZNF629, ZNF630, ZNF639, ZNF641, ZNF644, ZNF646, ZNF648, ZNF649, ZNF652, ZNF653, ZNF654, ZNF655, ZNF658, ZNF66, ZNF660, ZNF662, ZNF664, ZNF665, ZNF667, ZNF668, ZNF669, ZNF670, ZNF671, ZNF672, ZNF674, ZNF675, ZNF676, ZNF677, ZNF678, ZNF679, ZNF680, ZNF681, ZNF682, ZNF683, ZNF684, ZNF687, ZNF688, ZNF689, ZNF69, ZNF691, ZNF692, ZNF695, ZNF696, ZNF697, ZNF699, ZNF7, ZNF70, ZNF700, ZNF701, ZNF703, ZNF704, ZNF705A, ZNF705B, ZNF705D, ZNF705G, ZNF706, ZNF707, ZNF708, ZNF709, ZNF71, ZNF710, ZNF711, ZNF713, ZNF714, ZNF716, ZNF717, ZNF718, ZNF721, ZNF724, ZNF726, ZNF727, ZNF728, ZNF729, ZNF730, ZNF732, ZNF735, ZNF736, ZNF737, ZNF74, ZNF740, ZNF746, ZNF747, ZNF749, ZNF750, ZNF75A, ZNF75D, ZNF76, ZNF761, ZNF763, ZNF764, ZNF765, ZNF766, ZNF768, ZNF77, ZNF770, ZNF771, ZNF772, ZNF773, ZNF774, ZNF775, ZNF776, ZNF777, ZNF778, ZNF780A, ZNF780B, ZNF782, ZNF783, ZNF784, ZNF785, ZNF786, ZNF787, ZNF789, ZNF79, ZNF790, ZNF791, ZNF792, ZNF793, ZNF799, ZNF8, ZNF80, ZNF800, ZNF804A, ZNF804B, ZNF805, ZNF808, ZNF81, ZNF813, ZNF814, ZNF816, ZNF821, ZNF823, ZNF827, ZNF829, ZNF83, ZNF830, ZNF831, ZNF835, ZNF836, ZNF837, ZNF84, ZNF841, ZNF843, ZNF844, ZNF845, ZNF846, ZNF85, ZNF850, ZNF852, ZNF853, ZNF860, ZNF865, ZNF875, ZNF878, ZNF879, ZNF880, ZNF883, ZNF888, ZNF891, ZNF90, ZNF91, ZNF92, ZNF93, ZNF98, ZNF99, ZSCAN1, ZSCAN10, ZSCAN12, ZSCAN16, ZSCAN18, ZSCAN2, ZSCAN20, ZSCAN21, ZSCAN22, ZSCAN23, ZSCAN25, ZSCAN26, ZSCAN29, ZSCAN30, ZSCAN31, ZSCAN32, ZSCAN4, ZSCAN5A, ZSCAN5B, ZSCAN5C, ZSCAN9, ZUP1, ZXDA, ZXDB, ZXDC, ZZZ3
Column: mmc8.xlsx-ChEA3-TF; mmc8.xlsx-ChEA3-TF_1

Genes (356): A4GALT, ABCA12, ABCC3, ABLIM1, ACBD4, ADAMTS10, ADGRG6, ADHFE1, AGMO, AKR1B15, ALDH1A1, ALDH3B1, ALDH6A1, ANKRD29, AP1S3, AQP3, ARHGAP26, ARHGEF16, ATP10A, BAIAP2L2, BARX2, BBS2, BCAN, BCL7A, BCO1, BCO2, BHMT2, BIRC3, BTG1, BTN3A3, C1orf116, CA2, CADPS2, CAMK2D, CDC42SE2, CDK18, CEBPD, CES2, CFAP263, CGNL1, CHP1, CLDN1, CLDN23, CLDN3, CLN3, CMBL, CNTN6, CNTNAP2, CPNE7, CPNE8, CPPED1, CPT1A, CRB3, CREG2, CSF2, CTC1, CTH, CXorf38, CYFIP2, CYP2S1, CYP3A5, DCLK1, DDC, DDIT4, DGKA, DHRS3, DIRAS2, DMTN, DNAI4, DOC2A, DOCK5, DOK4, DPYSL2, DRC10, DRC7, DSCAML1, E2F2, ECH1, ECI1, EFNB1, EGLN1, EHD1, ELF3, EME2, EML5, EPHA7, ETHE1, FAH, FAM107B, FAM149A, FAM90A1, FAXDC2, FBXL17, FBXO25, FCHO2, FCSK, FGD4, FGD6, FGFR1, FRK, G6PD, GAL3ST1, GDE1, GDF15, GFPT1, GGT1, GLIS2, GOLGA7B, GPM6A, GPR37L1, GPRIN3, GRB7, GUCA1B, GUCY1A1, GUCY1B1, GYS2, HAVCR1, HDAC9, HIPK2, HNF4A, HOGA1, HOOK1, HOOK2, HOXA3, HOXA4, HOXA5, HOXA6, HSD3B7, IDNK, IDS, IFFO2, IKBKB, IL34, IL7, IMPA2, INCA1, IQCK, IRAK2, IRF5, ISCU, ISM1, ITGAM, IZUMO4, JAK1, JUNB, KCNK6, KCTD13, KCTD3, KCTD9, KIAA1671, KMO, KRT18, KRT7, KRT8, LACC1, LAMA3, LCN2, LEPR, LLGL2, LONRF1, LPIN2, LRATD2, LRRK2, MAL2, MBNL3, MBP, MCM9, MEGF6, METTL27, MGAT4A, MLXIPL, MMRN2, MOCOS, MSR1, MUC1, MVP, MXRA8, MYO15B, MYOM3, NBEA, NCR3LG1, NEDD4, NFAM1, NFKB2, NFKBIA, NFKBIE, NHSL1, NR1H3, NRG2, NT5C3A, NUPR1, OPLAH, OPTN, PAPLN, PAQR4, PAQR5, PARN, PARP12, PATJ, PDE4D, PDGFB, PDK4, PGPEP1, PHKA1, PHKB, PKIB, PKN1, PLAAT4, PLEKHA1, PLEKHA6, PLEKHG3, PLPBP, PLS1, PNKD, PNMA2, POU3F3, PPIL6, PPP1R16A, PPP1R3B, PPP2CB, PPP3CC, PPTC7, PRDX5, PREX2, PRKAA2, PRKAB1, PRRT2, PSD3, PTGES, PTGIS, PUDP, QDPR, RAB42, RASEF, RASGEF1A, RASSF3, RASSF6, RBP5, RDH10, RELB, REPS2, RHOF, RHPN1, RIPK2, RNF144B, RNF207, RNPEPL1, RPS6KA2, RPS6KL1, SAMD5, SAMD9L, SCIN, SDCBP, SDCCAG8, SDSL, SERPINB1, SESN2, SFRP4, SGK2, SH3BGRL2, SH3RF2, SHTN1, SKAP2, SLC16A4, SLC22A5, SLC25A23, SLC25A37, SLC26A9, SLC41A2, SLC47A2, SLC48A1, SLC4A4, SLC7A7, SLC9A9, SLCO2B1, SNCG, SNTB1, SOD2, SORBS1, SORL1, SPATA18, SPG11, SPINT2, SPIRE2, SPNS2, SPNS3, SPRY1, SPSB2, SPTLC3, SPX, SQOR, SQSTM1, SSTR5, STOX2, STS, STX11, SULT1A1, SYNGR2, SYT1, TCN2, THSD1, TLR3, TMEM178B, TMEM265, TMTC2, TNFAIP3, TNFAIP8, TNFRSF10D, TNFRSF9, TNFSF14, TNKS, TP53INP1, TPCN1, TPD52, TPD52L1, TRAF1, TRIM35, TRIML2, TRPM7, TSHZ2, TTC28, TTC29, TTC39A, TULP3, TXLNB, TYMP, UBXN11, UBXN8, UNC13A, USO1, USP43, UTS2, VCAM1, VEPH1, VGF, WARS1, WASHC2A, WRN, YBX3, ZDHHC2, ZFP36, ZFP90, ZMIZ2, ZNF211, ZNF219, ZNF267, ZNF43, ZNF430, ZNF486, ZNF506, ZNF551, ZNF611, ZNF708, ZNF737, ZNF83, ZNF841
Column: mmc8.xlsx-ChEA3-Input_enriched_genes_in_ANXA4-KO_A498_cells_adj_P-value_0_05_AND_log2_FC_0_5

Paper: PMC11982489 (part 2 of 2)
